Gene lists read by software from the paper's tables and supplementary files (Rummagene). Names were converted to human gene symbols, whatever the organism studied; row order is not kept.

Genes (1346): AAMDC, AARSD1, ABCA7, ABCB6, ABCD4, ABHD14A-ACY1, ABHD4, ABI1, ABI2, ABR, ABRAXAS1, ACAA1, ACACB, ACAD10, ACAP3, ACBD5, ACIN1, ACOT8, ACP2, ACSF2, ACSL1, ACSL5, ACTG1, ACTR6, ACYP1, ADAM15, ADARB1, ADCK1, ADCY6, ADD1, ADGRE2, ADGRE5, ADGRG5, ADHFE1, ADNP, AFG1L, AFMID, AFTPH, AGAP6, AGTRAP, AHI1, AKAP13, AKAP7, AKAP8, AKIP1, AKIRIN1, AKR1E2, AKT1, AKT2, ALDH3B1, ALDH7A1, ALDOA, ALKBH6, AMPD3, AMZ2, ANAPC16, ANK1, ANKLE2, ANKMY1, ANKRA2, ANKRD12, ANKRD13A, ANKRD17, ANKRD27, ANKRD36C, ANKRD54, ANKS3, ANO10, AP1AR, AP2B1, AP4B1, AP4M1, APLP2, APOC1, APTX, ARAP1, AREL1, ARGLU1, ARHGAP27, ARHGAP4, ARHGEF1, ARHGEF10, ARHGEF19, ARHGEF39, ARHGEF40, ARHGEF7, ARHGEF9, ARID1A, ARID1B, ARID5A, ARIH2, ARL16, ARMC1, ARMC10, ARMC2, ARMC8, ARPC1B, ARPC4, ARPP19, ARRB1, ARRB2, ARRDC3, ASAP1, ASCC2, ATAD3A, ATG13, ATG16L2, ATG4B, ATG4D, ATL2, ATP11A, ATP11C, ATP5MK, ATP5PF, ATP7B, ATP9B, ATPAF2, ATRX, ATXN2, ATXN3, AUTS2, AXIN1, AZIN1, B3GALNT1, B4GALT4, BABAM2, BAG1, BAG6, BANP, BAX, BAZ2B, BBS1, BBS4, BBS5, BBX, BCAM, BCAS3, BCL2L12, BCL7B, BCLAF1, BCORL1, BIN2, BIN3, BLNK, BPNT1, BPTF, BRCC3, BRD10, BRD2, BRPF1, BRPF3, BSPRY, BTBD10, BTN3A2, BTN3A3, BUD23, C1orf159, C1orf52, C2, C2orf92, C4orf36, CA2, CAB39L, CACNB3, CAD, CALM2, CALU, CAMK1, CAMK2G, CAMTA2, CAPN10, CAPN3, CAPRIN2, CARD8, CARS2, CASP1, CASP10, CASP2, CASP3, CASP8, CASP9, CAST, CCAR1, CCDC136, CCDC18, CCDC25, CCDC47, CCDC66, CCDC88A, CCDC88B, CCDC88C, CCDC90B, CCHCR1, CCM2, CCNB1IP1, CCNE1, CCT2, CD151, CD164, CD244, CD300LF, CD38, CD40, CD44, CD46, CD47, CD74, CD84, CDC23, CDC25B, CDC25C, CDC27, CDC42, CDC42BPB, CDC42SE1, CDIP1, CDK5, CDK5RAP2, CELF1, CENPE, CENPK, CEP20, CEP290, CEP41, CEP57, CEP85, CERS5, CFAP119, CHD1, CHD2, CHEK1, CHEK2, CHMP7, CHORDC1, CIB2, CIT, CIZ1, CKLF, CLASP2, CLCN6, CLK4, CLN3, CLSPN, CLTB, CMC2, CMTM5, CNIH4, CNOT10, CNOT8, CNTROB, COP1, COPS5, COPS8, COPZ2, COQ2, COQ7, COX17, COX7B, CPAP, CPSF6, CRAMP1, CRCP, CREB1, CRELD2, CROCC, CRYZL1, CSAD, CSF1R, CSNK1A1, CSNK1E, CSNK2A1, CTBS, CTDP1, CTDSPL, CTNND1, CTSB, CTU2, CUX1, CWC25, CXXC1, CYB561A3, CYP20A1, CYRIB, CYTH4, DAGLB, DALRD3, DAP3, DAPK1, DAZAP1, DCAF13, DCUN1D4, DDB2, DDR1, DDX11, DDX19A, DDX27, DDX39A, DDX3X, DDX42, DECR1, DECR2, DEDD, DEF8, DEK, DENND10, DENND3, DEPDC5, DGCR2, DGKA, DGKQ, DGLUCY, DHDDS, DHPS, DHTKD1, DHX33, DIABLO, DIAPH1, DIP2A, DIS3L2, DISC1, DLST, DMAC2, DMPK, DNAAF11, DNAAF2, DNAAF4, DNAJC10, DNAJC19, DNAJC21, DNAJC5, DNAJC7, DNAJC8, DNM1, DNM1L, DNTTIP2, DOK2, DONSON, DPH5, DPH6, DPH7, DPM1, DPP8, DRAM1, DRG2, DST, DTNBP1, DTWD1, DTX3L, DUSP22, DYNC2I1, DYSF, EAF1, ECHDC2, EDRF1, EFTUD2, EIF3L, EIF4A1, EIF4A2, EIF4B, EIF4G1, EIF4H, ELL2, ELMO2, ELMOD3, ELOVL5, ELP2, EML2, ENTREP3, EPB41L2, EPB41L3, EPC1, EPHX2, EPSTI1, ERC1, ERMARD, ERMP1, ESYT2, ETF1, ETFA, EWSR1, EXD3, EXOC7, EXOSC2, EXOSC9, EYA3, FAAP20, FAM135A, FAM13B, FAM161A, FAM193A, FAM204A, FAM3A, FAM76A, FAM76B, FANCA, FANCI, FASTKD1, FBH1, FBXO21, FBXO7, FBXW9, FCGRT, FCHSD2, FDXR, FEZ2, FGFR1OP2, FGGY, FKBP1A, FLT3, FLT3LG, FLVCR1, FMNL1, FMNL3, FNBP1, FOXN3, FPGS, FRMD8, FSAF1, FUBP1, FUNDC2, FXR1, FXYD5, FYRD1, GAK, GALNS, GALNT11, GANAB, GATC, GCSH, GEMIN2, GFM2, GGT1, GIGYF2, GKAP1, GLA, GLIPR1, GLMN, GLMP, GLUL, GNB1, GNB5, GNE, GNL2, GNPTG, GOLGA2, GOLM1, GPBP1, GPHN, GPR137, GPS1, GRB10, GRINA, GRK3, GRN, GSTM4, GSTZ1, GTF2H1, GTF2H2C, GTF2I, GTPBP10, HACL1, HACL2, HAT1, HAUS2, HAUS7, HDAC10, HDAC6, HDAC7, HDAC8, HERC6, HIF1A, HMBS, HMCES, HMGA1, HMGN1, HMGXB4, HNRNPA1, HNRNPC, HNRNPD, HNRNPL, HPCAL1, HPS4, HSD17B4, HSDL2, HSP90B1, HSPH1, HUWE1, HVCN1, HYAL3, HYCC1, HYI, IARS1, ICMT, IDH3A, IFFO1, IFI16, IFI27L1, IFNAR2, IFT122, IFT20, IFT38, IFT46, IFT80, IKBKB, IKBKE, IKZF1, IL10RA, IL11RA, IL15RA, IL17RC, ILRUN, IMPDH2, INTS3, INTS9, IPO4, IQCB1, IREB2, IRF9, IST1, ITGA5, ITGAL, ITGB1BP1, ITGB3BP, ITIH4, IVD, JKAMP, JMJD1C, JMJD6, JMJD7-PLA2G4B, JOSD2, KANSL1, KANSL3, KAT5, KAT7, KATNBL1, KATNIP, KCNAB2, KCTD17, KCTD5, KIAA0513, KIAA1191, KIF13A, KIF20A, KIF23, KIF27, KIFC3, KLC1, KLC4, KLHDC4, KMT2A, KMT2E, KNL1, KRABD3, KSR1, L3MBTL2, LARP1B, LAS1L, LDAH, LDLR, LEF1, LGALS1, LGALS9, LIAS, LILRB1, LILRB4, LLGL2, LMAN2L, LMBR1, LOC102724594, LONP2, LRP5, LRPPRC, LRRC23, LRRC27, LRRC28, LRRFIP1, LSM14B, LSM2, LSM4, LTBP3, LTBP4, LTO1, LUC7L, LUC7L3, LZTFL1, MACF1, MACROH2A1, MACROH2A2, MAGOHB, MAN2A2, MAP1LC3B, MAP3K7, MAP4, MAP4K4, MAP7D1, MAPDA, MAPK11, MARCHF6, MARK2, MARS1, MASTL, MAX, MBD2, MBNL1, MBNL3, MBTD1, MCCC2, MCRIP1, MDC1, MDK, MDM2, MECR, MED15, MED24, MEGF8, MEI1, MEIS1, MELK, METAP1, METTL22, METTL3, METTL6, METTL8, MFF, MIA3, MIB2, MIER1, MIF4GD, MINDY1, MIS18BP1, MISO1, MKNK2, MKS1, MLH1, MLST8, MMD, MOK, MON2, MORF4L1, MORF4L2, MORN4, MPHOSPH9, MPRIP, MPST, MR1, MRC2, MRE11, MROH7, MRPL52, MRPL55, MRPS27, MRRF, MS4A7, MSH5, MSTO1, MTA1, MTF2, MTHFD1L, MTHFSD, MTIF3, MTMR1, MTMR10, MTMR14, MTMR3, MTR, MTRR, MTSS2, MUC1, MUTYH, MVK, MYB, MYEF2, MYL6, MYO15B, MYO19, MYO9A, MYO9B, NAA25, NAALADL1, NAB1, NADSYN1, NANS, NAP1L1, NAP1L4, NARF, NASP, NBEAL2, NBPF26, NBPF9, NCAPG2, NCOA7, NCOR1, NCSTN, NDRG1, NDRG3, NDUFA10, NDUFA3, NDUFA5, NDUFA7, NDUFAF1, NDUFAF5, NDUFAF6, NDUFS4, NEDD8-MDP1, NEIL2, NEK1, NEK3, NEK4, NEMF, NF2, NFE2L1, NFIC, NFS1, NFYA, NIF3L1, NIPA2, NIPSNAP2, NIPSNAP3B, NKAPD1, NKTR, NLE1, NLRC5, NLRP3, NLRX1, NME6, NME7, NMNAT3, NMRAL1, NMRK1, NOL11, NOP2, NOP56, NPIPB4, NPM2, NQO1, NQO2, NR2C1, NR4A2, NRIP1, NRM, NSD1, NSDHL, NSRP1, NSUN4, NT5C2, NT5C3B, NTAN1, NUCB2, NUCLEOLIN, NUDT2, NUDT9, NUMA1, NUMB, NUP42, NUP50, NUP54, NUP98, NUSAP1, OBSCN, OCEL1, ODF2L, OFD1, OGFOD1, OGFOD2, OGT, OSBPL1A, OSBPL3, OSBPL9, P2RX4, PABIR2, PABPC1L, PAK4, PALM, PAM, PAN3, PAPOLA, PARP12, PARP16, PATZ1, PBRM1, PCBP3, PCGF3, PCK2, PCSK4, PCSK7, PDCD2, PDCD4, PDLIM2, PDPR, PDXDC1, PER2, PEX5, PFDN5, PFKFB3, PFKM, PHACTR4, PHB1, PHC2, PHF12, PHF20, PHF20L1, PHF3, PHF8, PHYHD1, PI4KB, PICALM, PIGG, PIGL, PIGP, PIK3R5, PKNOX1, PLA2G6, PLAGL1, PLCB2, PLCB4, PLCG2, PLD3, PLEKHA3, PLEKHG2, PMS1, PMS2, PNPLA7, POFUT2, POLB, POLDIP3, POLE2, POLG, POLL, POLM, POLQ, POLR1A, POLR2G, POLR3H, POMP, POMT1, POMZP3, POT1, POU2F1, PPARD, PPCDC, PPFIA1, PPIH, PPIL3, PPIP5K2, PPM1M, PPP1R12A, PPP1R12B, PPP1R21, PPP2R2D, PPP2R3C, PPP2R5C, PPP3CB, PPP4R1, PRDM15, PRDM2, PRIMPOL, PRKRA, PRMT5, PRMT7, PROSER1, PRP4K, PRPF40A, PRPSAP2, PRR14, PSME4, PSTK, PTBP1, PTBP3, PTCD3, PTER, PTGES2, PTGES3L, PTK2, PTK2B, PTP4A3, PTPA, PTPN2, PTPRC, PUM1, PUM2, PVR, PYCR1, PYROXD2, QDPR, R3HDM1, R3HDM2, RAB11FIP3, RAB28, RAB5B, RAB5IF, RAB6A, RABGEF1, RABGGTB, RABL2B, RACGAP1, RACK1, RAD51D, RAF1, RALY, RAN, RANBP3, RAP1A, RAP1B, RAP1GAP2, RASA4, RBFOX2, RBM23, RBM25, RBM28, RBM3, RBM39, RBM5, RBM7, RBMS2, RCC1, RCHY1, RDM1, RELA, RELL2, RENBP, REPS1, RERE, RETSAT, REXO5, RFWD3, RFX2, RGS12, RGS3, RHOT1, RICTOR, RIPOR1, RNF10, RNF121, RNF13, RNF146, RNF2, RNF213, RNF38, RNF4, RNF41, ROBO3, RPAIN, RPE, RPL17-C18orf32, RPL22, RPL26, RPN2, RPP30, RPP40, RPS15, RPS15A, RPS19BP1, RPS24, RPS5, RPS6KB2, RPS6KC1, RPS9, RREB1, RSAD1, RSRC1, RSRC2, RTCA, RTEL1, RUFY2, RUNDC1, RUNX1, RWDD2B, RWDD4, SAFB, SAFB2, SAP130, SAP30BP, SAP30L, SARS2, SAT1, SCAF11, SCAI, SCLY, SCMH1, SCRIB, SDCCAG8, SDHC, SDHD, SEC16A, SEC24C, SEC31A, SEC31B, SEC61A2, SELENBP1, SELENON, SELP, SEMA4D, SEMA7A, SENP2, SENP6, SEPTIN2, SEPTIN7, SETD4, SETD5, SETX, SF1, SFXN5, SGO1, SH3GLB1, SH3GLB2, SH3PXD2A, SH3TC1, SHFL, SHKBP1, SHMT1, SIDT2, SIN3B, SKIC2, SKP2, SLC10A7, SLC12A4, SLC12A6, SLC14A1, SLC24A1, SLC25A13, SLC25A14, SLC25A19, SLC25A29, SLC25A30, SLC25A32, SLC25A36, SLC25A42, SLC25A45, SLC27A1, SLC29A1, SLC2A8, SLC30A6, SLC35A1, SLC35D4, SLC35F2, SLC35F6, SLC37A2, SLC37A4, SLC38A10, SLC39A11, SLC3A2, SLC43A2, SLC43A3, SLC66A2, SLC6A6, SLC7A6, SLC7A7, SLX1A, SLX1B, SMARCA2, SMARCA4, SMARCC1, SMG1, SMG7, SMIM7, SMN2, SMYD3, SNF8, SNRNP70, SNRPB, SNRPG, SNRPN, SNX1, SNX17, SNX4, SOAT1, SOCS7, SORBS3, SOS1, SPAG9, SPATA20, SPDL1, SPECC1, SPECC1L, SPG7, SPHK2, SPIB, SPIN1, SPINT1, SPNS2, SPPL2A, SPTAN1, SPTLC1, SREBF1, SREBF2, SREK1, SRRM1, SRRT, SRSF11, SRSF2, SRSF3, SRSF4, SRSF6, SRSF7, SS18, SSBP1, ST3GAL3, STAC3, STAG1, STAG2, STAU1, STAU2, STIM1, STOML1, STRADA, STRADB, STRN3, STX16, STXBP2, STXBP4, STXBP5, SUB1, SUGP1, SUGP2, SUPT20H, SYNE1, SYNGAP1, SYNJ2BP-COX16, TAF1, TAF15, TAFAZZIN, TAMM41, TANGO2, TARBP1, TARBP2, TARDBP, TARS2, TARS3, TASP1, TATDN2, TATDN3, TBC1D13, TBC1D25, TBC1D5, TBCA, TBL1XR1, TCEA1, TCF12, TCF25, TCF7L2, TCOF1, TCP1, TCTN1, TDG, TEAD4, TENT2, TESC, TESK2, TEX264, TFDP2, TFEC, TFPI, TFR2, THAP6, THBS3, THEMIS2, THUMPD2, TIAL1, TIMM17B, TJP2, TK2, TLK2, TM2D3, TM7SF2, TM7SF3, TMBIM6, TMED5, TMEM120A, TMEM131L, TMEM143, TMEM150B, TMEM175, TMEM183A, TMEM201, TMEM218, TMEM25, TMEM39A, TMEM50B, TMEM62, TMTC4, TMX2, TNFSF10, TNIK, TNIP2, TNK2, TNRC6C, TOM1L2, TOMM20, TOP3B, TOP6BL, TP53, TPCN1, TPD52L1, TPM1, TRA2A, TRAPPC10, TRAPPC2L, TRAPPC4, TRAPPC6B, TRAPPC9, TREML1, TREX2, TRIM11, TRIM16, TRIM35, TRIM37, TRIM41, TRIM46, TRIM5, TRIP12, TRMT2B, TRMT6, TRMT61B, TRMU, TRO, TRPM2, TRPT1, TSC2, TSLIG3C, TSPAN32, TSPOAP1, TTBK2, TTC3, TTC8, TTLL3, TTLL4, TUBGCP2, TUBGCP4, TULP3, TXNL1, TYMP, TYW5, U2AF1L4, UBA3, UBE2D3, UBE2D4, UBE2J2, UBP1, UBR4, UBXN11, UBXN2A, UBXN4, UBXN8, UCHL5, UCK1, UGP2, UIMC1, UPF3A, UPF3B, UPP1, UQCC1, UQCRC2, UQCRH, USB1, USE1, USF2, USP10, USP13, USP15, USP28, USP30, USP33, USP37, USP39, USP4, USP7, USP8, UTP6, VAPA, VDAC2, VEGFA, VEZT, VKORC1, VPS29, VPS52, VPS8, VTA1, WAC, WASHC2C, WASHC3, WDR20, WDR26, WDR73, WDR81, WDR90, WIZ, WNK1, WRAP73, WSB2, XIAP, XPC, XPNPEP1, XPO4, YAF2, YBX3, YIPF1, YIPF4, YPEL5, YTHDF3, ZC3H14, ZC3H15, ZC3H18, ZC3H7A, ZCCHC10, ZCCHC17, ZDHHC16, ZDHHC17, ZDHHC3, ZDHHC7, ZDHHC9, ZFAND1, ZFR, ZFX, ZMIZ2, ZMYM2, ZMYM5, ZMYND11, ZMYND8, ZNF101, ZNF195, ZNF213, ZNF274, ZNF283, ZNF346, ZNF384, ZNF385A, ZNF410, ZNF426, ZNF468, ZNF496, ZNF530, ZNF562, ZNF611, ZNF618, ZNF638, ZNF655, ZNF711, ZNF76, ZNF83, ZNF852, ZNF93, ZNG1B, ZNG1C, ZNG1E, ZSWIM7, ZZEF1
Column: 41598_2019_39591_MOESM3_ESM.xlsx-dSpliceType_SE-geneName; 41598_2019_39591_MOESM3_ESM.xlsx-dSpliceType_SE-SE
Caption: Table S2

Genes (1344): AAMDC, AARSD1, ABCA7, ABCB6, ABCD4, ABHD14A-ACY1, ABHD4, ABI1, ABI2, ABR, ABRAXAS1, ACAA1, ACACB, ACAD10, ACAP3, ACBD5, ACIN1, ACOT8, ACP2, ACSF2, ACSL1, ACSL5, ACTG1, ACTR6, ACYP1, ADAM15, ADARB1, ADCK1, ADCY6, ADD1, ADGRE2, ADGRE5, ADGRG5, ADHFE1, ADNP, AFG1L, AFMID, AFTPH, AGAP6, AGTRAP, AHI1, AKAP13, AKAP7, AKAP8, AKIP1, AKIRIN1, AKR1E2, AKT1, AKT2, ALDH3B1, ALDH7A1, ALDOA, ALKBH6, AMPD3, AMZ2, ANAPC16, ANK1, ANKLE2, ANKMY1, ANKRA2, ANKRD12, ANKRD13A, ANKRD17, ANKRD27, ANKRD36C, ANKRD54, ANKS3, ANO10, AP1AR, AP2B1, AP4B1, AP4M1, APLP2, APOC1, APTX, ARAP1, AREL1, ARGLU1, ARHGAP11B, ARHGAP27, ARHGAP4, ARHGEF1, ARHGEF10, ARHGEF19, ARHGEF39, ARHGEF40, ARHGEF7, ARHGEF9, ARID1A, ARID1B, ARID5A, ARIH2, ARL16, ARMC1, ARMC10, ARMC2, ARMC8, ARPC1B, ARPC4, ARPP19, ARRB1, ARRB2, ARRDC3, ASAP1, ASCC2, ATAD3A, ATG13, ATG16L2, ATG4B, ATG4D, ATL2, ATP11A, ATP11C, ATP5MK, ATP5PF, ATP7B, ATP9B, ATPAF2, ATRX, ATXN2, ATXN3, AUTS2, AXIN1, AZIN1, B3GALNT1, B4GALT4, BABAM2, BAG1, BAG6, BANP, BAX, BAZ2B, BBS1, BBS4, BBS5, BBX, BCAM, BCAS3, BCL2L12, BCL7B, BCLAF1, BCORL1, BIN2, BIN3, BLNK, BPNT1, BPTF, BRCC3, BRD10, BRD2, BRPF1, BRPF3, BSPRY, BTBD10, BTN3A2, BTN3A3, BUD23, C1orf159, C1orf52, C2, C2orf92, C4orf36, CA2, CAB39L, CACNB3, CAD, CALM2, CALU, CAMK1, CAMK2G, CAMTA2, CAPN10, CAPN3, CAPRIN2, CARD8, CARS2, CASP1, CASP10, CASP2, CASP3, CASP8, CASP9, CAST, CCAR1, CCDC136, CCDC18, CCDC25, CCDC47, CCDC66, CCDC88A, CCDC88B, CCDC88C, CCDC90B, CCHCR1, CCM2, CCNB1IP1, CCNE1, CCT2, CD151, CD164, CD244, CD300LF, CD38, CD40, CD44, CD46, CD47, CD74, CD84, CDC23, CDC25B, CDC25C, CDC27, CDC42, CDC42BPB, CDC42SE1, CDIP1, CDK5, CDK5RAP2, CELF1, CENPE, CENPK, CEP20, CEP290, CEP41, CEP57, CEP85, CERS5, CFAP119, CHD1, CHD2, CHEK1, CHEK2, CHMP7, CHORDC1, CIB2, CIT, CIZ1, CKLF, CLASP2, CLCN6, CLK4, CLN3, CLSPN, CLTB, CMC2, CMTM5, CNIH4, CNOT10, CNOT8, CNTROB, COP1, COPS5, COPS8, COPZ2, COQ2, COQ7, COX17, COX7B, CPAP, CPSF6, CRAMP1, CRCP, CREB1, CRELD2, CROCC, CRYZL1, CSAD, CSF1R, CSNK1A1, CSNK1E, CSNK2A1, CTBS, CTDP1, CTDSPL, CTNND1, CTSB, CTU2, CUX1, CWC25, CXXC1, CYB561A3, CYP20A1, CYRIB, CYTH4, DAGLB, DALRD3, DAP3, DAPK1, DAZAP1, DCAF13, DCUN1D4, DDB2, DDR1, DDX11, DDX19A, DDX27, DDX39A, DDX3X, DDX42, DECR1, DECR2, DEDD, DEF8, DEK, DENND10, DENND3, DEPDC5, DGCR2, DGKA, DGKQ, DGLUCY, DHDDS, DHPS, DHTKD1, DHX33, DIABLO, DIAPH1, DIP2A, DIS3L2, DISC1, DLST, DMAC2, DMPK, DNAAF11, DNAAF2, DNAAF4, DNAJC10, DNAJC19, DNAJC21, DNAJC5, DNAJC7, DNAJC8, DNM1, DNM1L, DNTTIP2, DOK2, DONSON, DPH5, DPH6, DPH7, DPM1, DPP8, DRAM1, DRG2, DST, DTNBP1, DTWD1, DTX3L, DUSP22, DYNC2I1, DYSF, EAF1, ECHDC2, EDRF1, EFTUD2, EIF3L, EIF4A1, EIF4A2, EIF4B, EIF4G1, EIF4H, ELL2, ELMO2, ELMOD3, ELOVL5, ELP2, EML2, ENTREP3, EPB41L2, EPB41L3, EPC1, EPHX2, EPSTI1, ERC1, ERMARD, ERMP1, ESYT2, ETF1, ETFA, EWSR1, EXD3, EXOC7, EXOSC2, EXOSC9, EYA3, FAAP20, FAM135A, FAM13B, FAM161A, FAM193A, FAM204A, FAM3A, FAM76A, FAM76B, FANCA, FANCI, FASTKD1, FBH1, FBXO21, FBXO7, FBXW9, FCGRT, FCHSD2, FDXR, FEZ2, FGFR1OP2, FGGY, FKBP1A, FLT3, FLT3LG, FLVCR1, FMNL1, FMNL3, FNBP1, FOXN3, FPGS, FRMD8, FSAF1, FUBP1, FUNDC2, FXR1, FXYD5, FYRD1, GAK, GALNS, GALNT11, GANAB, GATC, GCSH, GEMIN2, GFM2, GGT1, GIGYF2, GKAP1, GLA, GLIPR1, GLMN, GLMP, GLUL, GNB1, GNB5, GNE, GNL2, GNPTG, GOLGA2, GOLM1, GPBP1, GPHN, GPR137, GPS1, GRB10, GRINA, GRK3, GRN, GSTM4, GSTZ1, GTF2H1, GTF2H2C, GTF2I, GTPBP10, HACL1, HACL2, HAT1, HAUS2, HAUS7, HDAC10, HDAC6, HDAC7, HDAC8, HERC6, HIF1A, HMBS, HMCES, HMGA1, HMGN1, HMGXB4, HNRNPA1, HNRNPC, HNRNPD, HNRNPL, HPCAL1, HPS4, HSD17B4, HSDL2, HSP90B1, HSPH1, HUWE1, HVCN1, HYAL3, HYCC1, HYI, IARS1, ICMT, IDH3A, IFFO1, IFI16, IFI27L1, IFNAR2, IFT122, IFT20, IFT38, IFT46, IFT80, IKBKB, IKBKE, IKZF1, IL10RA, IL11RA, IL15RA, IL17RC, ILRUN, IMPDH2, INTS3, INTS9, IPO4, IQCB1, IREB2, IRF9, IST1, ITGA5, ITGAL, ITGB1BP1, ITGB3BP, ITIH4, IVD, JKAMP, JMJD1C, JMJD6, JMJD7-PLA2G4B, JOSD2, KANSL1, KANSL3, KAT5, KAT7, KATNBL1, KATNIP, KCNAB2, KCTD17, KCTD5, KIAA0513, KIAA1191, KIF13A, KIF20A, KIF23, KIF27, KIFC3, KLC1, KLC4, KLHDC4, KMT2A, KMT2E, KNL1, KRABD3, KSR1, L3MBTL2, LARP1B, LAS1L, LDAH, LDLR, LEF1, LGALS1, LGALS9, LIAS, LILRB1, LILRB4, LLGL2, LMAN2L, LMBR1, LOC102724594, LONP2, LRP5, LRPPRC, LRRC23, LRRC27, LRRC28, LRRFIP1, LSM14B, LSM2, LSM4, LTBP3, LTBP4, LTO1, LUC7L, LUC7L3, LZTFL1, MACF1, MACROH2A1, MACROH2A2, MAGOHB, MAN2A2, MAP1LC3B, MAP3K7, MAP4, MAP4K4, MAP7D1, MAPDA, MAPK11, MARCHF6, MARK2, MASTL, MAX, MBD2, MBNL1, MBNL3, MBTD1, MCCC2, MCRIP1, MDC1, MDK, MDM2, MECR, MED15, MED24, MEGF8, MEI1, MEIS1, MELK, METAP1, METTL22, METTL3, METTL6, METTL8, MFF, MIA3, MIB2, MIER1, MIF4GD, MINDY1, MIS18BP1, MISO1, MKNK2, MKS1, MLH1, MLST8, MMD, MOK, MON2, MORF4L1, MORF4L2, MORN4, MPHOSPH9, MPRIP, MPST, MR1, MRC2, MRE11, MROH7, MRPL52, MRPL55, MRPS27, MRRF, MS4A7, MSH5, MSTO1, MTA1, MTF2, MTHFD1L, MTHFSD, MTIF3, MTMR1, MTMR10, MTMR14, MTMR3, MTR, MTRR, MTSS2, MUC1, MUTYH, MVK, MYB, MYEF2, MYL6, MYO15B, MYO19, MYO9A, MYO9B, NAA25, NAALADL1, NAB1, NADSYN1, NANS, NAP1L1, NAP1L4, NARF, NASP, NBEAL2, NBPF26, NBPF9, NCAPG2, NCOA7, NCOR1, NCSTN, NDRG1, NDRG3, NDUFA10, NDUFA3, NDUFA5, NDUFA7, NDUFAF1, NDUFAF5, NDUFAF6, NDUFS4, NEDD8-MDP1, NEIL2, NEK1, NEK3, NEK4, NEMF, NF2, NFE2L1, NFIC, NFS1, NFYA, NIF3L1, NIPA2, NIPSNAP2, NIPSNAP3B, NKAPD1, NKTR, NLE1, NLRC5, NLRP3, NLRX1, NME6, NME7, NMNAT3, NMRAL1, NMRK1, NOL11, NOMO2, NOP2, NOP56, NPIPB4, NPM2, NQO1, NQO2, NR2C1, NR4A2, NRIP1, NRM, NSD1, NSDHL, NSRP1, NSUN4, NT5C2, NT5C3B, NTAN1, NUCB2, NUCLEOLIN, NUDT2, NUDT9, NUMA1, NUMB, NUP42, NUP50, NUP54, NUP98, NUSAP1, OBSCN, OCEL1, ODF2L, OFD1, OGFOD1, OGFOD2, OGT, OSBPL1A, OSBPL3, OSBPL9, P2RX4, PABIR2, PABPC1L, PAK4, PALM, PAM, PAN3, PAPOLA, PARP12, PARP16, PATZ1, PBRM1, PCBP3, PCGF3, PCK2, PCSK4, PCSK7, PDCD2, PDCD4, PDLIM2, PDPR, PDXDC1, PER2, PEX5, PFDN5, PFKFB3, PFKM, PHACTR4, PHB1, PHC2, PHF12, PHF20, PHF20L1, PHF3, PHF8, PHYHD1, PI4KB, PICALM, PIGG, PIGL, PIGP, PIK3R5, PKNOX1, PLA2G6, PLAGL1, PLCB2, PLCB4, PLCG2, PLD3, PLEKHA3, PLEKHG2, PMS1, PMS2, PNPLA7, POFUT2, POLB, POLDIP3, POLE2, POLG, POLL, POLM, POLQ, POLR1A, POLR2G, POLR2J3, POLR3H, POMP, POMT1, POMZP3, POT1, POU2F1, PPARD, PPCDC, PPFIA1, PPIH, PPIL3, PPIP5K2, PPM1M, PPP1R12A, PPP1R12B, PPP1R21, PPP2R2D, PPP2R3C, PPP2R5C, PPP3CB, PPP4R1, PRDM15, PRDM2, PRIMPOL, PRKRA, PRMT5, PRMT7, PROSER1, PRP4K, PRPF40A, PRPSAP2, PRR14, PSME4, PSTK, PTBP1, PTBP3, PTCD3, PTER, PTGES2, PTGES3L, PTK2, PTK2B, PTP4A3, PTPA, PTPN2, PTPRC, PUM1, PUM2, PVR, PYCR1, PYROXD2, QDPR, R3HDM1, R3HDM2, RAB11FIP3, RAB28, RAB5B, RAB5IF, RAB6A, RABGEF1, RABGGTB, RABL2B, RACGAP1, RACK1, RAD51D, RAF1, RALY, RAN, RANBP3, RAP1A, RAP1B, RAP1GAP2, RASA4, RBFOX2, RBM23, RBM25, RBM28, RBM3, RBM39, RBM5, RBM7, RBMS2, RCC1, RCHY1, RDM1, RELA, RELL2, RENBP, REPS1, RERE, RETSAT, RFWD3, RFX2, RGS12, RGS3, RHOT1, RICTOR, RIPOR1, RNF10, RNF121, RNF13, RNF146, RNF2, RNF213, RNF38, RNF4, RNF41, ROBO3, RPAIN, RPE, RPL17-C18orf32, RPL22, RPL26, RPN2, RPP30, RPP40, RPS15, RPS15A, RPS19BP1, RPS24, RPS5, RPS6KB2, RPS6KC1, RPS9, RREB1, RSAD1, RSRC1, RSRC2, RTCA, RTEL1, RUFY2, RUNDC1, RUNX1, RWDD2B, RWDD4, SAFB, SAFB2, SAP130, SAP30BP, SAP30L, SARS2, SAT1, SCAF11, SCAI, SCLY, SCMH1, SCRIB, SDCCAG8, SDHC, SDHD, SEC16A, SEC24C, SEC31A, SEC31B, SEC61A2, SELENBP1, SELENON, SELP, SEMA4D, SEMA7A, SENP2, SENP6, SEPTIN7, SETD4, SETD5, SETX, SF1, SFXN5, SGO1, SH3GLB1, SH3GLB2, SH3PXD2A, SH3TC1, SHFL, SHKBP1, SHMT1, SIDT2, SIN3B, SKIC2, SKP2, SLC10A7, SLC12A4, SLC12A6, SLC14A1, SLC24A1, SLC25A13, SLC25A14, SLC25A19, SLC25A29, SLC25A30, SLC25A32, SLC25A36, SLC25A42, SLC25A45, SLC27A1, SLC29A1, SLC2A8, SLC30A6, SLC35A1, SLC35D4, SLC35F2, SLC35F6, SLC37A2, SLC37A4, SLC38A10, SLC39A11, SLC3A2, SLC43A2, SLC43A3, SLC66A2, SLC6A6, SLC7A6, SLC7A7, SLX1A, SLX1B, SMARCA2, SMARCA4, SMARCC1, SMG1, SMG7, SMIM7, SMN2, SMYD3, SNF8, SNRNP70, SNRPB, SNRPG, SNRPN, SNX1, SNX17, SNX4, SOAT1, SOCS7, SORBS3, SOS1, SPAG9, SPATA20, SPDL1, SPECC1, SPECC1L, SPG7, SPHK2, SPIB, SPIN1, SPINT1, SPNS2, SPPL2A, SPTAN1, SPTLC1, SREBF1, SREBF2, SREK1, SRRM1, SRRT, SRSF11, SRSF2, SRSF3, SRSF4, SRSF6, SRSF7, SS18, SSBP1, ST3GAL3, STAC3, STAG1, STAG2, STAU1, STAU2, STIM1, STOML1, STRADA, STRADB, STRN3, STX16, STXBP2, STXBP4, STXBP5, SUB1, SUGP1, SUGP2, SUPT20H, SYNE1, SYNGAP1, SYNJ2BP-COX16, TAF1, TAF15, TAMM41, TANGO2, TARBP1, TARBP2, TARDBP, TARS2, TARS3, TASP1, TATDN2, TATDN3, TBC1D13, TBC1D25, TBC1D5, TBCA, TBL1XR1, TCEA1, TCF12, TCF25, TCF7L2, TCOF1, TCP1, TCTN1, TDG, TEAD4, TENT2, TESC, TESK2, TEX264, TFDP2, TFEC, TFPI, TFR2, THAP6, THBS3, THEMIS2, THUMPD2, TIAL1, TIMM17B, TJP2, TK2, TLK2, TM2D3, TM7SF2, TM7SF3, TMBIM6, TMED5, TMEM120A, TMEM131L, TMEM143, TMEM150B, TMEM175, TMEM183A, TMEM201, TMEM218, TMEM25, TMEM39A, TMEM50B, TMEM62, TMTC4, TMX2, TNFSF10, TNIK, TNIP2, TNK2, TNRC6C, TOM1L2, TOMM20, TOP3B, TOP6BL, TP53, TPCN1, TPD52L1, TPM1, TRA2A, TRAPPC10, TRAPPC2L, TRAPPC4, TRAPPC6B, TRAPPC9, TREML1, TREX2, TRIM11, TRIM16, TRIM35, TRIM37, TRIM41, TRIM46, TRIM5, TRIP12, TRMT2B, TRMT6, TRMT61B, TRMU, TRO, TRPM2, TRPT1, TSC2, TSLIG3C, TSPAN32, TSPOAP1, TTBK2, TTC3, TTC8, TTLL3, TTLL4, TUBGCP2, TUBGCP4, TULP3, TXNL1, TYMP, TYW5, U2AF1L4, UBA3, UBE2D3, UBE2D4, UBE2J2, UBP1, UBR4, UBXN11, UBXN2A, UBXN4, UBXN8, UCHL5, UCK1, UGP2, UIMC1, UPF3A, UPF3B, UPP1, UQCC1, UQCRC2, UQCRH, USB1, USE1, USF2, USP10, USP13, USP15, USP28, USP30, USP33, USP37, USP39, USP4, USP7, USP8, UTP6, VAPA, VDAC2, VEGFA, VEZT, VKORC1, VPS29, VPS52, VPS8, VTA1, WAC, WASHC2C, WASHC3, WDR20, WDR26, WDR73, WDR81, WDR90, WIZ, WNK1, WRAP73, WSB2, XIAP, XPC, XPNPEP1, XPO4, YAF2, YBX3, YIPF1, YIPF4, YPEL5, YTHDF3, ZC3H14, ZC3H15, ZC3H18, ZC3H7A, ZCCHC10, ZCCHC17, ZDHHC16, ZDHHC17, ZDHHC3, ZDHHC7, ZDHHC9, ZFAND1, ZFR, ZFX, ZMIZ2, ZMYM2, ZMYM5, ZMYND11, ZMYND8, ZNF101, ZNF195, ZNF213, ZNF274, ZNF283, ZNF346, ZNF384, ZNF385A, ZNF410, ZNF426, ZNF468, ZNF496, ZNF530, ZNF562, ZNF611, ZNF618, ZNF638, ZNF655, ZNF711, ZNF76, ZNF83, ZNF852, ZNF93, ZNG1B, ZNG1E, ZSWIM7, ZZEF1
Column: 41598_2019_39591_MOESM3_ESM.xlsx-dSpliceType_SE-symbol
Caption: Table S2

Genes (184): ABCA7, ACBD4, ACSF3, ANAPC15, ANAPC5, ANKHD1, AP1G2, ARL16, ARL6IP4, ATG16L2, ATP13A1, ATP5MC2, AUP1, BAHD1, BAP1, BEX3, BMP1, BRD1, C21orf58, CARS1, CARS2, CDK10, CHD3, CHERP, CIRBP, CIZ1, CNIH4, CNOT3, COMT, COPE, COPS3, CPSF4, CTBP2, CWF19L1, D2HGDH, DBF4, DBNL, DDX39B, DDX55, DDX56, DENND10, DGLUCY, DOCK1, DUS3L, ECHDC2, EHMT1, EIF4A1, EIF4B, EIF4G1, ELF2, EMC1, EMC9, ENTPD6, ERGIC3, ESYT1, FAM193B, FCF1, FHIT, FMR1, FNBP1, FOXRED1, FUBP1, GALT, GGA3, GIGYF2, GLYR1, GPS1, GPX4, GSTP1, HCFC1, HDAC7, HECTD1, HGF, HNRNPC, HYAL3, IMMT, IRF5, KHDC4, LMBR1L, LST1, MAN2A2, MATR3, MGRN1, MIEF1, MLX, MSI2, MSTO1, MTRF1L, MVP, MYO15B, NACA, NOC2L, NOP2, NOP56, NPEPPS, NUSAP1, OFD1, PAM16, PANK4, PARVG, PCBP2, PCGF3, PDPR, PEX5, PFAS, PGD, PGS1, PHKG2, PILRB, POLE, POMZP3, POU2F2, PPP2R2D, PPP4C, PPP6R3, PRPF3, PRXL2B, PSMA7, PSME2, PUM1, RACK1, RAD9A, RALGDS, RANBP10, RBM26, RBM33, RBM5, REXO1, RIOK1, RNF126, RNF31, RNF44, RNH1, RPL15, RPL27A, RPLP0, RPS6KA4, RPS9, S100A4, SEC16A, SEPTIN6, SERBP1, SERF2, SH3TC1, SKIC2, SLC43A3, SREK1, SRSF11, STAT2, STAU1, SUPT20H, SYNGAP1, TAF1C, TARBP2, TBC1D17, TCF7L2, TIAL1, TMEM127, TMEM134, TMEM218, TMEM91, TMX2, TNIP1, TNK2, TOE1, TP53I13, TPM2, TPT1, TRIM37, TRMT44, TRMU, TRRAP, U2AF1L4, USP19, USP39, UXS1, WSB1, YTHDC1, YY1AP1, ZDHHC14, ZFP90, ZFYVE27, ZNF544, ZSWIM8
Column: 41598_2019_39591_MOESM3_ESM.xlsx-dSpliceType_A3SS-geneName; 41598_2019_39591_MOESM3_ESM.xlsx-dSpliceType_A3SS-symbol; 41598_2019_39591_MOESM3_ESM.xlsx-dSpliceType_A3SS-A3SS
Caption: Table S2

Genes (201): ACAA1, ACTG1, ADAM15, ADD1, ADSL, AFTPH, AMDHD2, ANAPC11, ANKZF1, AP1G2, APEX1, ARF1, ARPC1B, ATG4C, ATP13A2, ATP5F1A, ATP5MC1, ATXN2L, BAG6, BCS1L, BPTF, BRPF1, BSCL2, BTN2A2, CACTIN, CDK11A, CDK11B, CDK5RAP3, CDKN2AIP, CENPW, CHD3, CIC, CLN6, CLPX, CNOT1, COX4I1, COX7A2, CRELD1, CTSL, CWC25, CXXC1, DAP3, DBNL, DGLUCY, DHPS, DRG2, DUS1L, DUS3L, DVL1, EIF3G, EIF4B, EMC4, ENGASE, ETF1, FAAP100, FBL, FHIP1B, FIP1L1, FPGS, FUZ, FXYD5, FZR1, GABPB1, GAPDH, GMPPA, GOLGB1, HAUS4, HDAC10, HEXD, HMGN1, HUWE1, HYI, IFI27L1, IFI35, IFI6, IL4I1, IRF3, ISYNA1, ITPRID2, JAML, JMJD8, KANSL2, LIG1, MAN2A2, MAP4K4, MAPKAPK5, MARS1, MBD4, MCM8, MLX, MRPL21, MRPL52, MRPL55, MRPS11, MTX1, NAA38, NCOA3, NDUFB8, NEURL4, NFKBIL1, NFU1, NLRC5, NOSIP, NPEPPS, NRM, NTMT1, NUB1, OCIAD1, OSGEP, PABPC1, PACS2, PAK4, PANK2, PARL, PCM1, PCMT1, PGAP2, PLCB2, PLXNB2, PML, PNISR, POLL, POLR3H, PPIA, PPIE, PPIH, PQBP1, PRKCSH, PRMT7, PSMA7, PTBP3, PTGS1, RABGGTB, RANBP3, RBM3, RBM5, RBMS1, RCC1, RFX5, RNF123, RNF146, RNF220, RPL10A, RPL17, RPL26, RPL35A, RPP21, RPP30, RPS15A, RRM1, RSRC1, SETDB1, SLC39A11, SMG7, SMIM29, SNRNP70, SNX11, SPINT1, SRRM1, SRSF2, SSBP4, ST3GAL4, ST6GALNAC6, STARD3, STRADA, SUMF2, SUMO3, TANGO2, TCEAL3, TECPR1, TENT5A, TFG, TLE1, TLE3, TM2D3, TMEM134, TMEM175, TMEM94, TMIGD2, TRRAP, UFD1, UQCRH, USF1, USP48, USP8, VPS29, VPS52, VRK3, WDR4, XBP1, YY1AP1, ZBED11, ZC3H14, ZC3HAV1, ZDHHC4, ZNF276, ZNF598, ZNF664, ZNF740, ZNHIT1, ZSWIM8
Column: 41598_2019_39591_MOESM3_ESM.xlsx-dSpliceType_A5SS-geneName; 41598_2019_39591_MOESM3_ESM.xlsx-dSpliceType_A5SS-A5SS
Caption: Table S2

Genes (200): ACAA1, ACTG1, ADAM15, ADD1, ADSL, AFTPH, AMDHD2, ANAPC11, ANKZF1, AP1G2, APEX1, ARF1, ARPC1B, ATG4C, ATP13A2, ATP5F1A, ATP5MC1, ATXN2L, BAG6, BCS1L, BPTF, BRPF1, BSCL2, BTN2A2, CACTIN, CDK11A, CDK11B, CDK5RAP3, CDKN2AIP, CENPW, CHD3, CIC, CLN6, CLPX, CNOT1, COX4I1, COX7A2, CRELD1, CTSL, CWC25, CXXC1, DAP3, DBNL, DGLUCY, DHPS, DRG2, DUS1L, DUS3L, DVL1, EIF3G, EIF4B, EMC4, ENGASE, ETF1, FAAP100, FBL, FHIP1B, FIP1L1, FPGS, FUZ, FXYD5, FZR1, GABPB1, GAPDH, GMPPA, GOLGB1, HAUS4, HDAC10, HEXD, HMGN1, HUWE1, HYI, IFI27L1, IFI35, IFI6, IL4I1, IRF3, ISYNA1, ITPRID2, JAML, JMJD8, KANSL2, LIG1, MAN2A2, MAP4K4, MAPKAPK5, MBD4, MCM8, MLX, MRPL21, MRPL52, MRPL55, MRPS11, MTX1, NAA38, NCOA3, NDUFB8, NEURL4, NFKBIL1, NFU1, NLRC5, NOSIP, NPEPPS, NRM, NTMT1, NUB1, OCIAD1, OSGEP, PABPC1, PACS2, PAK4, PANK2, PARL, PCM1, PCMT1, PGAP2, PLCB2, PLXNB2, PML, PNISR, POLL, POLR3H, PPIA, PPIE, PPIH, PQBP1, PRKCSH, PRMT7, PSMA7, PTBP3, PTGS1, RABGGTB, RANBP3, RBM3, RBM5, RBMS1, RCC1, RFX5, RNF123, RNF146, RNF220, RPL10A, RPL17, RPL26, RPL35A, RPP21, RPP30, RPS15A, RRM1, RSRC1, SETDB1, SLC39A11, SMG7, SMIM29, SNRNP70, SNX11, SPINT1, SRRM1, SRSF2, SSBP4, ST3GAL4, ST6GALNAC6, STARD3, STRADA, SUMF2, SUMO3, TANGO2, TCEAL3, TECPR1, TENT5A, TFG, TLE1, TLE3, TM2D3, TMEM134, TMEM175, TMEM94, TMIGD2, TRRAP, UFD1, UQCRH, USF1, USP48, USP8, VPS29, VPS52, VRK3, WDR4, XBP1, YY1AP1, ZBED11, ZC3H14, ZC3HAV1, ZDHHC4, ZNF276, ZNF598, ZNF664, ZNF740, ZNHIT1, ZSWIM8
Column: 41598_2019_39591_MOESM3_ESM.xlsx-dSpliceType_A5SS-symbol
Caption: Table S2

Paper: PMC6390101 (part 5 of 6)
